Gene lists read by software from the paper's tables and supplementary files (Rummagene). Names were converted to human gene symbols, whatever the organism studied; row order is not kept.

Genes (7): INSR, FFAR4, GCGR, GHSR, SSTR1, GIPR, GLP1R
Column: v1.xml-TABLE_1-Receptor_name

Paper: PMC5997567
